Paper: PMC12633799
Source: Rummagene, which extracts columns of genes from supplementary tables. Genes are given as human symbols even where the study used another organism, and not in the table's order.

Column: v1.xml-Table_1-Gene_ID
Genes (28): ANKRD37, APBB1IP, CACNA1G, CAPN5, CCDC183, COL7A1, COL8A2, DPYSL4, EBF3, EDIL3, EPB41L3, ETS1, FOS, GJA4, HDAC10, IDUA, KRTAP5-1, LUM, MAFF, MNMIP1, PABPC3, PER1, PPFIA4, SEMA3A, SPAG4, SRPX, VCAM1, ZNF521
